Gene lists read by software from the paper's tables and supplementary files (Rummagene). Names were converted to human gene symbols, whatever the organism studied; row order is not kept.

Genes (1550): AAAS, AAK1, AARS2, ABCB1, ABCB8, ABCD4, ABI2, ABLIM1, ABTB3, ACACB, ACADSB, ACBD4, ACCS, ACSS1, ACTR5, ACTR8, ACVR2B, ADAM28, ADAMTS10, ADARB1, ADAT1, ADAT2, ADD2, ADGRA3, ADGRL1, ADHFE1, AEBP1, AFAP1L2, AFF3, AGAP5, AGAP6, AGL, AGMAT, AGRN, AHDC1, AHI1, AHNAK2, AIRIM, AK5, AKAP1, AKAP11, AKAP8, AKT3, ALDH18A1, ALDH5A1, ALG10, ALG10B, ALG13, ALG9, ALKBH8, ALMS1, ALS2CL, AMER1, AMIGO1, AMIGO2, AMIGO3, AMMECR1L, ANAPC1, ANGEL1, ANK3, ANKAR, ANKEF1, ANKMY1, ANKRA2, ANKRD16, ANKRD23, ANKRD26, ANKRD52, ANKS3, ANKS6, ANO8, ANO9, ANXA2R, AP1S3, AP3M2, AP4S1, APBA2, APBB1, APOBEC3D, ARFGEF2, ARGLU1, ARHGAP32, ARHGAP33, ARHGEF10, ARHGEF18, ARHGEF19, ARHGEF4, ARHGEF5, ARHGEF7, ARHGEF9, ARID1B, ARMCX2, ARMCX4, ARSK, ASB1, ASB16, ASTE1, ASXL1, ATAT1, ATF7IP2, ATG16L1, ATG9B, ATL2, ATM, ATP10A, ATP13A1, ATP6V0A2, ATP6V0E2, ATP8A1, ATP8B2, ATR, ATXN2L, ATXN7L2, AXIN2, B3GNT7, BACH2, BAHD1, BANK1, BBS2, BBS4, BCAS4, BCKDHB, BCL11B, BCL7A, BCL9, BCL9L, BCOR, BCS1L, BDH1, BDP1, BEND4, BICD1, BICDL1, BIN1, BIRC3, BIRC6, BLNK, BMP8A, BOD1, BRD1, BRWD1, BTAF1, BTRC, C15orf62, C17orf100, C1QTNF6, C22orf23, C2CD2, C3, C5orf63, CACHD1, CACNA1H, CACNA1I, CAD, CAMK4, CAMSAP1, CAMSAP2, CAPN10, CAPRIN2, CARD11, CARF, CARMIL1, CARMIL2, CARNMT1, CARNS1, CASK, CASP8AP2, CBFA2T2, CBLB, CC2D1B, CCAR1, CCDC120, CCDC134, CCDC136, CCDC14, CCDC191, CCDC57, CCDC66, CCDC78, CCDC88C, CCL28, CCNL2, CCR7, CCR9, CD200R1, CD248, CD27, CD28, CD3G, CD5, CD6, CD8B, CD96, CDAN1, CDC25B, CDC42BPG, CDHR1, CDIN1, CDK10, CDK20, CDR2, CELF6, CELSR1, CENPT, CENPV, CEP104, CEP126, CEP164, CEP192, CEP250, CEP290, CEP41, CEP68, CEP70, CEP72, CEP76, CEP83, CEP85, CEP85L, CEP95, CFAP418, CFAP44, CHD3, CHD6, CHI3L2, CHML, CHMP7, CHTF18, CIITA, CILK1, CLDN15, CLEC16A, CLEC17A, CLEC2D, CLK2, CLUH, CNKSR2, CNNM3, CNOT12, CNR2, CNST, CNTRL, COBLL1, COG1, COL19A1, COL4A4, COPS7B, COQ10A, COQ6, CPAP, CPLANE1, CPSF6, CR2, CRAMP1, CREBZF, CRELD1, CROCC, CRTAM, CRTC1, CRTC3, CRY1, CRY2, CSPP1, CTC1, CUBN, CUL7, CUL9, CXXC1, CYB5R5, D2HGDH, DBT, DCAF1, DCAF16, DCAF17, DCAF4, DCAF8, DCAKD, DCHS1, DCP1A, DCUN1D4, DDHD1, DDHD2, DDR1, DDX31, DDX51, DDX55, DENND11, DENND2D, DENND4A, DEPDC5, DFFB, DGKA, DGKE, DHODH, DHX30, DIDO1, DIP2A, DIP2C, DIPK1A, DIS3L2, DISP1, DLEC1, DLG1, DLL1, DMTF1, DNA2, DNAH1, DNAJA3, DNAJC11, DNAJC16, DNAJC27, DNASE1, DNHD1, DNMT1, DNMT3A, DOCK10, DOCK9, DOP1A, DOT1L, DPH2, DPH7, DPY19L4, DROSHA, DSC1, DTX3, DVL2, DXO, DYNC2I1, DYRK2, DZIP3, E2F5, EARS2, EBF1, ECHDC2, EDAR, EDC4, EDRF1, EEF2K, EEIG1, EFCAB13, EFHC1, EHBP1, EHMT1, EHMT2, EIF2B5, EIF4A2, ELK4, ELP1, ELP2, EMC1, EML4, EML5, EML6, ENGASE, ENO3, ENOSF1, ENTR1, EP400, EPHA1, EPHA4, EPHB6, EPHX1, EPHX2, EPM2AIP1, EPPK1, ERCC3, ERCC4, ERMARD, ESYT1, ESYT2, ETS1, EVL, EXD2, EXD3, EXOG, EXOSC2, EXOSC8, FAM117B, FAM120C, FAM171A1, FAM43A, FAN1, FANCD2, FANCM, FARP2, FASN, FASTKD4, FBF1, FBLN2, FBLN7, FBXO10, FBXO41, FBXO44, FBXW8, FCGBP, FCMR, FCRL1, FCRL2, FCRL3, FDXACB1, FGFRL1, FHIP2B, FHIT, FIGNL1, FKBP14, FKTN, FLNB, FLT4, FLVCR1, FLYWCH1, FMNL3, FNBP4, FOSB, FOXK1, FOXO1, FUBP1, FUT8, FYRD1, GABPB2, GAL3ST4, GALNT12, GALT, GANC, GAREM2, GARRE1, GATD1, GCC2, GCN1, GCNT4, GCSAM, GDF11, GEMIN4, GEMIN5, GEMIN8, GGA2, GGT7, GLS2, GNE, GOLGA3, GOLGA7B, GOLGA8A, GOLGA8B, GON4L, GOPC, GPA33, GPALPP1, GPAM, GPATCH1, GPC2, GPM6B, GPR174, GPR18, GPRASP1, GPSM1, GRAP, GRPEL2, GSDMB, GSE1, GSPT2, GTF2H4, GTF3C3, GTF3C4, GTPBP3, GTPBP8, HAPLN3, HAUS5, HAUS6, HCFC1, HDAC6, HEATR1, HEATR5B, HELB, HELQ, HEMK1, HEMK2, HERC1, HERC2, HIC2, HIP1R, HIVEP2, HLCS, HLTF, HMBOX1, HMG20A, HMGXB3, HNRNPDL, HNRNPH1, HOOK1, HOXB3, HPCAL4, HPS4, HS3ST3B1, HSF2, HSF5, HSPA14, HSPG2, HSPH1, HUWE1, IARS1, IBA57, ICA1L, ICE1, ICE2, ICOS, ICOSLG, ID3, IDUA, IFNLR1, IFT140, IFT172, IFT80, IGSF8, IGSF9B, IKZF2, IKZF3, IL11RA, IL21R, IL23A, IL24, IL7R, ILF3, INCA1, INF2, ING5, INPP4B, INPP5B, INPP5E, INPP5F, INTS2, INTS6L, INVS, IPO9, IRS1, ISG15, ISYNA1, ITFG2, ITGA6, ITK, ITPKB, ITPR1, ITPR3, IZUMO4, JADE2, JMY, JRK, KANSL2, KANSL3, KAT2A, KAT6B, KCNA3, KCNH8, KCNN4, KCNQ5, KCTD7, KDM4C, KDM8, KHDC4, KIAA0586, KIAA1328, KICS2, KIFC2, KLC2, KLF12, KLHDC1, KLHL11, KLHL17, KLHL20, KLHL25, KLHL27, KLHL3, KLHL36, KLHL42, KMT2A, KNOP1, KNTC1, KPNA5, KRI1, KRIT1, KRR1, L2HGDH, L3HYPDH, L3MBTL1, L3MBTL2, L3MBTL3, LAMP3, LANCL1, LARS1, LAT, LAX1, LBH, LCK, LCMT2, LDLRAP1, LEF1, LENG8, LETM1, LGMN, LIG1, LIG3, LIMD1, LINS1, LMBR1L, LMBRD2, LMF1, LMLN, LMO7, LNPEP, LOC728743, LPAR5, LPIN1, LRATD2, LRBA, LRCH3, LRIG1, LRIG2, LRP5, LRRC14, LRRN3, LSG1, LSM11, LTBP3, LTK, LUC7L, LUC7L3, LY9, LYRM7, LYSMD4, LZTR1, LZTS2, LZTS3, MAGED1, MAGEE1, MAGEH1, MALT1, MAN1C1, MAN2C1, MAP3K12, MAP3K4, MAP3K9, MAP4K1, MAP9, MAPK8IP3, MAPKBP1, MARS2, MASP2, MAST4, MAT2A, MATCAP1, MBLAC2, MBTPS1, MC1R, MCF2L, MCM3AP, MCM7, MCM8, MDC1, MDN1, MEGF8, MEN1, METAP1D, METTL16, METTL17, METTL3, MFSD8, MGA, MGAT4A, MGAT5, MICAL3, MIS12, MKS1, MLLT3, MLLT6, MMACHC, MMS19, MORC2, MOSMO, MPHOSPH8, MPHOSPH9, MPRIP, MRI1, MRNIP, MROH1, MRPS25, MRTFB, MS4A1, MSANTD2, MSH2, MSI2, MTA1, MTA3, MTBP, MTERF4, MTOR, MTR, MTRF1, MTRFR, MTUS1, MTX3, MUTYH, MXRA8, MYBBP1A, MYC, MYCBP2, MYEF2, MYH3, MYO15B, MYO19, MYO9A, N4BP2, N4BP3, NAA16, NAA25, NAA40, NAB2, NAF1, NAPEPLD, NAT10, NAT9, NAXD, NBEA, NBEAL1, NBPF15, NCAPD3, NCBP1, NCDN, NCR3LG1, NDFIP2, NEB, NEK8, NELL2, NEMP1, NEMP2, NET1, NEU3, NEURL4, NFATC1, NFATC2, NFATC2IP, NFRKB, NFX1, NHLRC2, NIBAN3, NIPAL3, NISCH, NKD1, NKTR, NLE1, NLGN2, NLRC3, NLRP1, NMT2, NOC3L, NOG, NOL4L, NOL6, NOL8, NOL9, NOM1, NOP14, NOP2, NOP58, NOP9, NOS3, NOXA1, NPAS2, NPAT, NPR2, NR1D1, NR2C1, NR3C2, NRBP2, NRCAM, NRIP2, NSMCE4A, NSMF, NSUN6, NT5E, NUDT13, NUDT17, NUMA1, NUP107, NUP155, NUP160, NUP188, NUP205, NUP210, NUP43, OBSCN, OCIAD2, ODF2L, OFD1, OGT, OLFM2, ORC2, ORC3, OSBPL10, OSBPL7, OSGEPL1, OTUD3, OVGP1, OXCT1, OXNAD1, OXSM, P2RY10, P4HTM, PACSIN1, PAIP2B, PAQR8, PARM1, PARP1, PARP15, PARP2, PASK, PATJ, PATZ1, PAX5, PAXBP1, PAXIP1, PCDH12, PCDH9, PCED1A, PCED1B, PCM1, PCNT, PCNX2, PCSK7, PCYOX1L, PDCD11, PDE4DIP, PDE6B, PDE7A, PDE9A, PDP2, PDPR, PEG10, PEX1, PEX3, PFAS, PGAP1, PGM3, PHC1, PHC3, PHF1, PHF10, PHLDB3, PHLPP2, PI4KA, PIDD1, PIGG, PIGH, PIGL, PIGM, PIGO, PIK3C2B, PIK3IP1, PIP4K2B, PITPNM2, PITRM1, PKIA, PLA2G6, PLAG1, PLCG1, PLCH2, PLEKHA1, PLEKHA7, PLEKHB1, PLEKHG2, PLEKHG4, PLPP6, PLXDC1, PLXNA1, PLXNA3, PMEPA1, PMS1, PMS2, PNISR, PNMA3, PNN, PNPLA7, PNPT1, POFUT2, POGLUT1, POGZ, POLE, POLG, POLG2, POLH, POLR1A, POLR1B, POLR3A, POLR3D, POLR3E, POLRMT, POM121, POMGNT1, POMK, POMT1, POP1, PORCN, POU6F1, PPARD, PPAT, PPFIBP1, PPIP5K1, PPM1K, PPOX, PPP1R13B, PPP1R16B, PPP1R3E, PPP3CC, PPRC1, PRAG1, PRDM11, PRDM15, PREPL, PRKAB2, PRKACB, PRKCA, PRMT7, PRMT9, PROSER3, PROX2, PRP4K, PRPF3, PRPF39, PRPF40B, PRPF8, PRR12, PRRC2B, PRSS53, PSD, PTCD3, PTK7, PTPDC1, PTPN23, PTPRK, PTPRS, PUM1, PWP2, PYGO2, QRICH1, QRICH2, QRSL1, QSOX2, QTRT1, RAB15, RAB30, RABEP1, RABL2B, RAD17, RAD18, RAD52, RAD54L2, RAI1, RALGPS2, RANBP6, RAPGEF6, RASGRF2, RASGRP1, RASGRP3, RBFA, RBM12B, RBM15, RBM19, RBM26, RBMX, RBSN, RCAN3, RCCD1, RDH13, RECK, RECQL5, RELL2, REPIN1, RETREG1, REV1, RFC4, RFWD3, RFX7, RGMB, RHOH, RHPN1, RIC3, RIC8B, RIF1, RIMKLB, RIMS3, RINT1, RMP64, RNASEH1, RNF144A, RNF214, RNF216, ROBO3, RPAIN, RPAP1, RRP1B, RSAD1, RSKR, RTTN, RUFY2, RUSF1, RWDD2A, RXYLT1, S1PR1, SACK1G, SACS, SALL2, SAMD10, SARDH, SARM1, SART3, SATB1, SBF1, SC5D, SCAF4, SCAI, SCART1, SCMH1, SCML1, SCML4, SCNN1D, SDR39U1, SDR42E1, SEC31B, SELENOI, SEMA4F, SEMA6C, SERINC4, SERINC5, SERPINF1, SETD1A, SETD4, SETD6, SETDB2, SFI1, SFMBT1, SFMBT2, SFXN2, SGSM2, SGSM3, SH2B1, SH2D3A, SH3PXD2A, SH3YL1, SHPRH, SIDT1, SIGLEC1, SIK1, SIK2, SIPA1L3, SIRAL2, SIRPG, SKIC3, SKP2, SLC12A2, SLC17A9, SLC22A23, SLC23A2, SLC24A1, SLC25A23, SLC25A45, SLC26A1, SLC29A2, SLC2A11, SLC30A4, SLC35D1, SLC37A4, SLC38A1, SLC39A10, SLC41A1, SLC5A6, SLC60A2, SLC6A16, SLC7A6, SLC7A6OS, SLC9A7, SLC9B2, SLFN12L, SLFN13, SLFN5, SMAD3, SMARCAD1, SMC1A, SMPD4, SMYD4, SMYD5, SNED1, SNPH, SNRNP200, SNRNP70, SNRPA1, SNX22, SNX25, SOCS7, SOX12, SP140L, SPATS2L, SPEF2, SPEG, SPG7, SPIB, SPICE1, SPIN2B, SPIN3, SPOCK2, SPON1, SPOUT1, SPPL2B, SPTAN1, SPTBN1, SPTBN5, SRCAP, SREK1, SRRM1, SRRM2, SRRT, SRSF11, SRSF6, SRSF7, SSTR3, ST6GAL1, STAMBPL1, STARD9, STK36, STMN3, STPG1, STRBP, STX17, SUGP2, SUN1, SUPT3H, SUPT7L, SYNJ2, SYNPO, SYNRG, SZT2, TAF1, TAF1A, TAF1C, TAF1L, TAF3, TAF4B, TAMM41, TARBP1, TASOR2, TASP1, TBC1D16, TBC1D32, TBC1D4, TBCCD1, TBCK, TC2N, TCERG1, TCF12, TCF3, TCF4, TCF7, TCOF1, TCTN2, TECPR1, TEKTIP1, TENT4A, TESPA1, TET1, TFB1M, TGFB3, THADA, THNSL1, THOC2, TIA1, TIMM10B, TIMM8A, TJAP1, TJP3, TLDC2, TLE2, TMC6, TMC8, TMEM120B, TMEM143, TMEM156, TMEM161B, TMEM220, TMEM245, TMEM25, TMEM63A, TMEM8B, TMEM94, TMIGD2, TMOD4, TNFRSF10A, TNFRSF10D, TNFRSF13C, TNIK, TNK1, TNPO2, TNRC6A, TNRC6C, TOGARAM1, TONSL, TOP3B, TOX, TP53BP1, TPM2, TPP2, TRABD2A, TRAF1, TRAF3, TRAF4, TRAF5, TRAP1, TRIB2, TRIM3, TRIM44, TRIM52, TRIM66, TRIM68, TRMT1, TRMT10B, TRMT11, TRMT13, TRMT2B, TRMT44, TRMT61B, TRMU, TRNT1, TSC1, TSEN2, TSPOAP1, TSPYL2, TSPYL4, TSR1, TSSK4, TSTD2, TTBK2, TTC14, TTC21A, TTC21B, TTC24, TTC27, TTC28, TTC3, TTC31, TTC39B, TTC9, TTF2, TUBE1, TUBG2, TUBGCP4, TUBGCP5, TUBGCP6, TUG1, TULP4, TUT1, TUT4, TXK, TXLNA, TXLNG, TYSND1, UBA5, UBASH3A, UBE2G2, UBFD1, UBIAD1, UBTF, UCKL1, UFL1, UHRF2, ULK3, UNC5CL, UNK, UPF3A, URB1, URB2, USP11, USP18, USP20, USP21, USP24, USP36, USP37, USP44, USP45, USP53, USP54, USPL1, UTP20, UTP25, VAMP1, VARS2, VILL, VMAC, VPS13A, VPS13D, VPS52, VSIG1, WDCP, WDPCP, WDR27, WDR3, WDR36, WDR4, WDR43, WDR59, WDR6, WDR73, WDR75, WDR90, WDR91, WHRN, WRN, XPNPEP3, XPO4, YLPM1, ZAP70, ZBTB10, ZBTB21, ZBTB25, ZBTB26, ZBTB39, ZBTB4, ZBTB40, ZBTB46, ZBTB5, ZBTB9, ZC3H12B, ZC3H12D, ZC3H6, ZC3H7B, ZC3H8, ZCCHC14, ZCCHC18, ZCCHC4, ZDBF2, ZDHHC21, ZDHHC23, ZDHHC8, ZFP14, ZFP28, ZFP3, ZFP30, ZFP41, ZFP62, ZFP82, ZFP90, ZFTA, ZFYVE9, ZGRF1, ZIK1, ZKSCAN3, ZKSCAN8, ZMAT1, ZMIZ2, ZMYM3, ZMYND8, ZNF10, ZNF101, ZNF121, ZNF134, ZNF135, ZNF138, ZNF14, ZNF140, ZNF141, ZNF142, ZNF154, ZNF169, ZNF175, ZNF181, ZNF202, ZNF211, ZNF223, ZNF224, ZNF225, ZNF226, ZNF227, ZNF23, ZNF234, ZNF235, ZNF236, ZNF248, ZNF251, ZNF253, ZNF256, ZNF26, ZNF260, ZNF263, ZNF266, ZNF268, ZNF275, ZNF280C, ZNF283, ZNF284, ZNF285, ZNF286A, ZNF287, ZNF30, ZNF302, ZNF304, ZNF318, ZNF320, ZNF326, ZNF329, ZNF331, ZNF337, ZNF33B, ZNF343, ZNF345, ZNF347, ZNF354B, ZNF354C, ZNF37A, ZNF382, ZNF383, ZNF395, ZNF417, ZNF418, ZNF419, ZNF420, ZNF43, ZNF431, ZNF432, ZNF439, ZNF440, ZNF441, ZNF461, ZNF469, ZNF470, ZNF473, ZNF480, ZNF484, ZNF485, ZNF496, ZNF500, ZNF506, ZNF507, ZNF510, ZNF512, ZNF512B, ZNF514, ZNF517, ZNF518B, ZNF525, ZNF527, ZNF528, ZNF529, ZNF530, ZNF532, ZNF543, ZNF544, ZNF546, ZNF548, ZNF549, ZNF550, ZNF551, ZNF554, ZNF558, ZNF561, ZNF566, ZNF567, ZNF568, ZNF570, ZNF571, ZNF572, ZNF577, ZNF582, ZNF585A, ZNF585B, ZNF587, ZNF589, ZNF594, ZNF597, ZNF600, ZNF605, ZNF606, ZNF607, ZNF609, ZNF614, ZNF616, ZNF619, ZNF621, ZNF623, ZNF626, ZNF649, ZNF671, ZNF675, ZNF678, ZNF681, ZNF682, ZNF696, ZNF699, ZNF7, ZNF70, ZNF707, ZNF709, ZNF711, ZNF714, ZNF717, ZNF736, ZNF737, ZNF738, ZNF74, ZNF749, ZNF75D, ZNF76, ZNF764, ZNF772, ZNF778, ZNF780B, ZNF782, ZNF783, ZNF785, ZNF786, ZNF789, ZNF791, ZNF793, ZNF8, ZNF808, ZNF81, ZNF814, ZNF827, ZNF829, ZNF83, ZNF831, ZNF836, ZNF84, ZNF841, ZNF844, ZNF846, ZNF85, ZNF850, ZNF852, ZNF853, ZNF860, ZNF862, ZNF875, ZNF879, ZNF91, ZNHIT6, ZRANB3, ZSCAN12, ZSCAN18, ZSCAN25, ZSCAN26, ZSCAN29, ZSCAN30, ZXDA, ZXDB, ZZZ3
Column: 13073_2018_558_MOESM2_ESM.xlsx-Table_S2-Unnamed_24

Genes (890): ABHD16A, ACOT8, ACSL1, ACSL3, ACTB, ACTG1, ACTR1A, ACTR2, ACTR3, ADAM9, ADAP1, ADCY3, ADGRG3, ADI1, ADIPOR2, ADISSP, ADM, AGPAT2, AGTRAP, AHCY, AIG1, AIM2, AKIRIN2, AKT1S1, ALDOA, ALG14, ALOX5AP, ALPL, AMFR, ANAPC15, ANKRD22, ANKRD33B, ANO10, ANXA3, AP1S1, AP2S1, APBB1IP, APH1A, APMAP, ARF1, ARF3, ARF5, ARID3A, ARL11, ARL8A, ARLN, ARMC7, ARPC1B, ARPC2, ARPC3, ARPC5, ASCL2, ASGR1, ASPH, ASPHD2, ATG3, ATG7, ATOX1, ATP11B, ATP1B3, ATP5F1B, ATP5MC3, ATP5ME, ATP5MJ, ATP5PB, ATP6V0D1, ATP6V0E1, ATP6V1C1, ATP6V1D, ATP6V1E1, ATP6V1F, ATP6V1H, ATP7B, ATP9A, AURKAIP1, B3GALT4, B3GNT8, BABAM1, BAD, BAK1, BASP1, BATF, BATF2, BAX, BCAP31, BCKDHA, BCKDK, BECN1, BIN3, BLVRB, BMX, BNIP2, BPGM, BPI, BRI3, BRMS1, BSG, BST1, C19orf38, C1GALT1C1, C1QA, C1QB, C1orf122, C1orf162, C6orf47, CA1, CA4, CAB39, CACNA1E, CAMP, CANT1, CAP1, CAPG, CAPN1, CAPZA1, CAPZB, CARD6, CARS1, CASP9, CATSPER1, CCDC12, CCDC47, CCDC69, CCDC71L, CD14, CD177, CD274, CD44, CD59, CD63, CD82, CD9, CD99L2, CDC123, CDIPT, CDKN2D, CEACAM1, CEACAM6, CEACAM8, CEBPA, CEBPB, CEBPD, CEBPE, CFL1, CGAS, CHCHD1, CHCHD2, CHCHD5, CHMP1A, CHMP2A, CHMP4B, CHMP6, CHP1, CHPT1, CHST13, CINP, CITED2, CKAP4, CLIC1, CLP1, CLPTM1L, CLTA, CLTB, CMTM3, CNIH4, CNPPD1, COA8, COMMD5, COMMD9, COPE, COPS7A, COQ2, COTL1, COX17, COX5A, COX5B, COX6A1, COX6B1, COX8A, CR1, CRADD, CREG1, CRISP3, CSK, CST7, CTDNEP1, CTDP1, CTDSP1, CTIF, CTSA, CTSB, CTSD, CTSZ, CUTC, CYB5R1, CYB5R3, CYB5R4, CYBA, CYBC1, CYSTM1, DACH1, DBNL, DCTN2, DCTN3, DDAH2, DDIAS, DEFA4, DEGS1, DENND1A, DGAT2, DHRS13, DHRS7, DHRS7B, DMAC2, DNAJC1, DNAJC3, DNAJC4, DNAJC5, DNASE2, DOK3, DOK4, DPCD, DPYD, DRAM1, DRC8, DSC2, DUSP23, DUSP3, DYSF, E2F2, EAF2, EDEM2, EFHD2, EHD1, EIF1, EIF4E3, EIF4EBP1, EIF4H, EIF5A, EIF5AL1, EIF6, ELOB, EMC7, EMILIN2, ENO1, ENSA, ENTPD7, EPN1, ERI1, ERLIN1, ETFA, ETFB, ETFDH, ETHE1, EXOC6, EXOSC4, FADD, FAM20C, FAM32A, FBXL5, FBXO6, FCAR, FCER1G, FCGR1A, FCN1, FERMT3, FES, FLOT1, FLOT2, FTL, FUOM, FURIN, FUT7, FZD2, GABARAP, GABARAPL2, GADD45A, GADD45B, GALK1, GALK2, GALNT14, GALNT2, GAPDH, GAS7, GATAD2A, GBA1, GBE1, GBGT1, GBP2, GCA, GCLM, GDE1, GDI2, GET3, GFUS, GGH, GGT1, GHITM, GK, GK3, GLA, GLIPR2, GLRX, GLRX5, GLTP, GMDS, GNA15, GNAI2, GNAI3, GNB2, GPANK1, GPN3, GPR141, GPR84, GPX1, GRB10, GRB2, GRINA, GRK6, GRN, GSN, GSR, GSTO1, GSTZ1, GUCD1, GYG1, H2AX, H2AZ1, H2BC12, H3-3B, H3-5, HADHA, HADHB, HAPSTR1, HBD, HCK, HDAC4, HDGF, HDGFL2, HEBP1, HEXB, HGF, HHEX, HIRA, HK1, HK3, HLA-B, HMGCL, HOMER3, HP, HPCAL1, HPS1, HPS6, HPSE, HS1BP3, HSD3B7, HSPA1A, HTATIP2, HYAL2, IDH1, IDH2, IDI1, IER5L, IFI27L2, IFI30, IFNAR1, IGBP1, IGFLR1, IGLL5, IL10RB, IL15RA, IL17RC, IL18R1, IL1R2, IL4R, IMPDH1, IRAK1, IRF1, IRF2BPL, ITGAM, ITGB2, ITGB4, ITPKC, JAK2, JCHAIN, JMJD6, JPT1, JTB, JUNB, KCMF1, KCNQ1, KCTD2, KCTD5, KDELR1, KEAP1, KGD4, KIAA0040, KIAA0930, KIAA2013, KIF1B, KIF1C, KLF1, KLHL2, KREMEN1, LACTB, LAMP1, LAMTOR1, LAMTOR2, LAMTOR5, LAPTM4A, LASP1, LATS2, LCN2, LCP1, LDHA, LGALS1, LHFPL2, LILRA5, LIMK1, LIMK2, LMAN2, LMNB1, LMO4, LMTK2, LPCAT2, LPCAT3, LRG1, LRP10, LRPAP1, LRRC28, LRRC42, LRRN1, LSM10, LTA4H, LTAP1, LTBR, LTF, MAD2L2, MAF1, MAFG, MAP2K2, MAP2K3, MAP2K6, MAP3K20, MAPK14, MAPKAPK2, MARCO, MBOAT2, MCEMP1, MCMBP, MCOLN1, MCTP1, ME2, MEMO1, METRNL, METTL9, MFSD1, MFSD11, MGAT1, MGMT, MICU1, MIEN1, MIIP, MKRN1, MLLT1, MMADHC, MMP8, MMP9, MOB1A, MPDU1, MPG, MPLKIP, MPND, MPO, MPP1, MPST, MRFAP1, MRPL12, MRPL23, MRPL27, MRPL28, MRPL44, MRPL53, MRPL54, MRPS18A, MS4A3, MSRA, MSRB1, MSRB2, MTF1, MTHFD2, MUL1, MYDGF, MYL12B, MYL6, MZB1, NAA38, NAA60, NACC1, NAIP, NANS, NARF, NATD1, NCF4, NDUFA2, NDUFAF1, NDUFAF3, NDUFB10, NDUFB11, NDUFB3, NDUFB6, NDUFS2, NDUFS6, NETO2, NEU1, NFE2, NFKBIL1, NKAP, NKIRAS2, NLRC4, NMNAT1, NOP10, NPTN, NQO2, NR1H2, NRM, NT5DC2, NUBP1, NUCB1, OAT, OAZ1, OGFR, OLFM4, OPLAH, ORAI2, ORMDL2, OSM, OSTF1, OTUB1, OTULINL, P4HB, PANK2, PAPSS1, PARK7, PARL, PCBP1, PCMT1, PDGFC, PDK4, PDSS1, PEAK3, PECR, PFKFB2, PFKFB3, PFN1, PGAM1, PGAM4, PGD, PGK1, PGLS, PGLYRP1, PGM1, PGS1, PHF23, PHTF1, PIK3CB, PIM1, PKM, PLA2G4A, PLCD3, PLD3, PLEKHB2, PLGRKT, PLIN3, PLOD1, PLP2, PNPLA6, POLDIP2, POLE4, POLR2C, POLR2J, POMP, POP4, POP7, POR, PPM1M, PPP1CA, PPP1R3B, PPP1R3D, PPP2R5B, PPP4C, PPP4R2, PRDX3, PRDX4, PRDX5, PRELID1, PROK2, PSAP, PSEN2, PSENEN, PSMA2, PSMA4, PSMA6, PSMA7, PSMB1, PSMB10, PSMB3, PSMB4, PSMB6, PSMB7, PSMB8, PSMB9, PSMC3, PSMD13, PSMD4, PSMD6, PSMD8, PSMD9, PSME1, PSTPIP2, PTPN1, PTRHD1, PYCARD, PYGL, QPCT, RAB13, RAB1A, RAB1B, RAB20, RAB27A, RAB31, RAB32, RAB7A, RABAC1, RABGEF1, RAC1, RAC2, RAD23B, RALB, RALY, RBM38, RBM47, RCAN1, RENBP, RETN, RETREG2, RFC2, RGS19, RGS3, RHBDD2, RHBDF2, RHOA, RHOG, RILP, RNASE3, RNF10, RNF135, RNF181, RNF41, RNF7, ROGDI, ROMO1, ROPN1L, RPS19BP1, RPS6KA1, RRAGA, RRBP1, RTN2, RTN3, RTN4, S100A11, S100A12, S100A4, S100A6, S100A8, S100A9, S1PR4, SART1, SBNO2, SCARF1, SCPEP1, SDC3, SDF2, SDHB, SDHC, SEC11A, SEC22B, SEC61B, SEC61G, SECTM1, SELENOS, SELENOT, SELPLG, SEMA4A, SEPHS2, SERINC2, SERP1, SERPINB1, SERTAD1, SERTAD3, SF3B5, SFT2D1, SGTA, SH3BP5L, SH3GLB1, SHKBP1, SIAH2, SIGLEC9, SIL1, SIPA1L2, SIRPA, SLAMF8, SLC16A3, SLC1A5, SLC22A4, SLC25A11, SLC25A20, SLC25A3, SLC25A44, SLC25A5, SLC26A8, SLC2A3, SLC35B1, SLC39A1, SLC39A11, SLC40A1, SLC66A2, SLC71A2, SLC7A5, SLC9D1, SLPI, SMARCD3, SMCO4, SMIM12, SMIM7, SNF8, SNX12, SNX17, SNX3, SOCS3, SORD, SORT1, SOWAHD, SPATA2L, SPI1, SPPL2A, SQOR, SRA1, SRF, SRGN, SRI, SRPK1, SRSF9, SSH1, SSR4, ST14, ST3GAL2, ST3GAL4, STAT5A, STAT5B, STK16, STK3, STOM, STX11, STX5, STXBP2, SUCLG1, SUMF1, SUMO1, SURF4, SZRD1, TADA2B, TADA3, TALDO1, TAPBP, TAPBPL, TBC1D10B, TBC1D2, TBC1D7, TBC1D8, TBCB, TBXAS1, TCN1, TDRD9, TENT5C, TFDP1, TFEB, TFPT, TGFBR1, TGM2, THOC5, TIFA, TIMM17B, TINF2, TK1, TKT, TLR5, TMBIM4, TMED1, TMED9, TMEM11, TMEM115, TMEM120A, TMEM127, TMEM165, TMEM208, TMEM59, TMSB4X, TNPO3, TOLLIP, TOM1, TOR4A, TP53I11, TP53I3, TPI1, TPM3, TPST2, TRAPPC1, TRAPPC3, TRAPPC5, TRIM8, TSG101, TSHZ3, TSPO, TSR3, TUBA1B, TUSC2, TWF2, TXN, TXNDC17, TXNL4A, TXNRD1, TYROBP, UBAC1, UBALD2, UBAP1, UBC, UBE2A, UBE2H, UBE2J1, UBE2J2, UBE2M, UBL5, UBL7, UBTD1, UPP1, UQCR11, UQCRC1, UQCRFS1, UQCRH, USB1, USF2, VAMP5, VAMP8, VAPA, VASP, VBP1, VCP, VMA12, VNN1, VOPP1, VPS25, VPS9D1, VSIG4, VTI1B, WBP1L, WSB2, XRCC4, XRN2, XXYLT1, YIPF1, YIPF4, YKT6, YWHAG, ZBTB22, ZBTB7B, ZDHHC12, ZDHHC3, ZMAT2, ZMAT5, ZNF282, ZNF319, ZNF410, ZNF438, ZNF581, ZNF622, ZNF672, ZNF787, ZNHIT1, ZYX
Column: 13073_2018_558_MOESM2_ESM.xlsx-Table_S2-Unnamed_28

Genes (621): AAK1, ABCB1, ABCD4, ABI2, ABLIM1, ABTB3, ACADSB, ACO1, ACSL6, ADAM28, ADAT2, ADHFE1, AGAP5, AGAP6, ALG13, ALS2CL, AMIGO2, AMOTL1, ANAPC4, ANK3, ANKRA2, ANKRD26, ANKRD52, ANKZF1, ANO9, AOC2, AOC3, AP3M2, ARGLU1, ARHGEF9, ARMCX4, ASB16, ASTE1, ASXL1, ATAT1, ATF7IP, ATF7IP2, ATG2B, ATM, ATOSA, ATXN2, ATXN2L, BACE1, BACH2, BBS4, BCS1L, BICDL1, BMP8A, BTAF1, C15orf62, C1QTNF6, C2CD2, C2CD3, C3, C5orf63, CA5B, CACNA1I, CAPRIN2, CARF, CASK, CBFA2T2, CCAR1, CCDC136, CCDC14, CCDC191, CCDC66, CCDC78, CCND2, CCNL1, CCNL2, CDHR1, CDK16, CDK20, CDK5RAP3, CELF1, CELF6, CENATAC, CENPT, CEP164, CEP290, CEP295, CEP70, CEP85L, CEP95, CEPT1, CFAP44, CHD6, CLEC2D, CLK1, CLK2, CNKSR2, COG1, COQ6, CPAP, CRELD1, CRTC3, CSPP1, CTC1, CUBN, CYP2D7, CYP2R1, DCAF16, DCAF17, DCAF5, DCAF8, DDHD1, DDX31, DDX5, DDX51, DDX55, DENND11, DENND2D, DGKA, DGKE, DHODH, DIDO1, DIP2C, DLEC1, DMTF1, DNAH1, DNHD1, DOCK9, DROSHA, DXO, ECHDC2, EDRF1, EFCAB13, EFHC1, EIF4A2, ELP1, EML4, EML5, ENO3, ENOSF1, EP400, EPHA1, EPHA4, EPHX1, EPM2AIP1, ERMARD, ERMN, EXD2, EXOG, EZH1, FAM184B, FAM219B, FAN1, FANCD2, FBLN5, FBXW8, FCRL3, FGFRL1, FKTN, FLT4, FLVCR1, FMNL3, FNBP4, FOSB, FUS, FYRD1, GABBR1, GAL3ST4, GARRE1, GCNA, GCSAM, GGT7, GKAP1, GLS2, GNRH1, GOLGA7B, GOLGA8A, GOLGA8B, GON4L, GPATCH1, GPC2, GPM6B, GPRASP1, GSDMB, GSE1, HAUS5, HEMK1, HEMK2, HERC6, HINFP, HNRNPDL, HNRNPH1, HNRNPH3, HOOK1, HPCAL4, HPS4, HSH2D, HUWE1, IFI44, IFI44L, IFIT1, IFT172, IFT80, IGIP, IKBKB, IL11RA, ILF3, INCA1, INPP5B, INTS6L, ITIH4, ITPR3, IZUMO4, JADE1, KAT2A, KCTD7, KDM6A, KHDC4, KLF8, KLHDC1, KLHL3, KNTC1, KRIT1, KRT72, L3HYPDH, L3MBTL1, L3MBTL3, LDB1, LENG8, LIG1, LINS1, LMBR1L, LMLN, LMO7, LOC728392, LRRC37B, LUC7L, LUC7L3, LY6G5B, LZTS3, MAP3K12, MASP2, MAT2A, MCC, MCF2L, MDC1, MDM4, MDN1, MED14, METAP1D, METTL17, METTL3, MFSD8, MGA, MMS19, MNMIP1, MORC2, MPHOSPH8, MPRIP, MRI1, MRNIP, MRPS25, MRTFB, MS4A1, MSANTD2, MTERF4, MTOR, MTR, MTRF1, MTUS1, MTX3, MX1, MYEF2, MYH3, MYO19, NAA16, NBPF15, NCR3LG1, NEB, NEMF, NEMP1, NFATC2IP, NKD1, NKTR, NLGN2, NLRC3, NLRP1, NOL4L, NOL8, NPIPB3, NPIPB5, NPR2, NR2C1, NRBP2, NRIP2, NSUN6, NUDT13, NUP107, NXF1, OAS2, OAS3, ODF2L, OFD1, OGA, OGT, ORC2, ORC3, OSGEPL1, OTUD3, OVGP1, OXNAD1, P2RY10, PARP15, PARP2, PCDH12, PCED1A, PCM1, PCNX2, PCYOX1L, PDE4DIP, PDE7A, PDE8A, PEX1, PGAP1, PGM3, PHC1, PHF1, PHF8, PIGG, PIGL, PLAG1, PLCD4, PLCG1, PLEKHG2, PLEKHG4, PLXDC1, PMS1, PNISR, PNMA3, PNN, PNPT1, POGZ, POLG2, POMT1, POU6F1, PPIP5K1, PPM1K, PPP1R3E, PPWD1, PRKAB2, PROX2, PRP4K, PRPF3, PRPF38B, PRPF39, PRPF40B, PRPF8, PTCD3, PTPDC1, QRICH1, QRICH2, QSOX2, RAB15, RABGAP1L, RABL2B, RAD52, RALGPS1, RASGRF2, RBBP6, RBM19, RBM25, RBM26, RBM33, RBM43, RBM5, RBM6, RBSN, RCCD1, RELCH, REV1, RIC3, RIMKLB, RINT1, RNF144A, RPAIN, RPGRIP1, RSKR, SACS, SCART1, SCML1, SCML4, SDR39U1, SEC31B, SENP7, SERINC4, SERINC5, SETD5, SETD6, SETDB2, SF3B1, SFI1, SH2B1, SIGLEC1, SIRAL2, SLC15A2, SLC23A2, SLC24A1, SLC25A45, SLC41A1, SLC6A16, SLC7A6, SMAD3, SMARCC2, SMC1A, SNED1, SP140L, SPEF2, SPICE1, SPIN3, SPON1, SPTBN5, SREK1, SRRM1, SRRM2, SRSF11, SRSF5, SRSF6, SRSF7, SS18L1, STK36, SUGP2, SUN1, SUPT7L, SZT2, TAF1D, TARBP1, TBC1D32, TBC1D4, TBP, TCERG1, TCF7, TENT4A, TGFB3, THADA, THOC1, THOC2, TIGD7, TLDC2, TMEM120B, TMEM220, TMEM63A, TMOD2, TMOD4, TNFRSF10D, TNK1, TNPO2, TNRC6A, TNRC6C, TP53BP1, TPM2, TRAF1, TRAF5, TRIB2, TRIM52, TRIM66, TRMT10B, TRMT11, TRMT13, TSC1, TSHZ2, TSPYL2, TSPYL4, TSSK4, TTC13, TTC14, TTC21A, TTC21B, TTC24, TTC39B, TTC9, TUBE1, TUBG2, TUBGCP4, TUBGCP5, TUBGCP6, TUG1, TUT4, TXK, TXLNG, UBE2G2, UCP3, UHRF2, UNC5CL, UPF3A, USP11, USP18, USP49, USP54, USPL1, VAMP1, VAMP2, VIPR1, VPS52, WDR27, WDR59, WDR6, WDR73, WDR75, WDR91, XAF1, XPNPEP3, XPO1, XRCC3, YLPM1, YTHDC1, ZBTB25, ZBTB26, ZBTB40, ZC3H12B, ZC3H6, ZCCHC14, ZCCHC2, ZFC3H1, ZFP14, ZFP28, ZFP3, ZFP62, ZFP90, ZFX, ZKSCAN8, ZMAT1, ZMYM6, ZMYND8, ZNF10, ZNF138, ZNF140, ZNF142, ZNF154, ZNF160, ZNF169, ZNF181, ZNF182, ZNF202, ZNF211, ZNF223, ZNF224, ZNF226, ZNF23, ZNF234, ZNF235, ZNF248, ZNF251, ZNF253, ZNF26, ZNF266, ZNF274, ZNF284, ZNF285, ZNF30, ZNF300, ZNF302, ZNF331, ZNF337, ZNF33B, ZNF345, ZNF354B, ZNF382, ZNF419, ZNF431, ZNF439, ZNF44, ZNF440, ZNF441, ZNF461, ZNF506, ZNF507, ZNF512, ZNF514, ZNF528, ZNF529, ZNF530, ZNF546, ZNF548, ZNF550, ZNF558, ZNF577, ZNF585A, ZNF585B, ZNF587B, ZNF589, ZNF594, ZNF605, ZNF606, ZNF609, ZNF616, ZNF621, ZNF681, ZNF682, ZNF692, ZNF7, ZNF700, ZNF711, ZNF717, ZNF736, ZNF737, ZNF738, ZNF75D, ZNF76, ZNF780B, ZNF782, ZNF789, ZNF793, ZNF814, ZNF83, ZNF836, ZNF84, ZNF841, ZNF846, ZNF85, ZNF850, ZNF862, ZNF875, ZNF91, ZRSR2, ZSCAN26, ZSCAN29, ZSCAN30
Column: 13073_2018_558_MOESM2_ESM.xlsx-Table_S2-Unnamed_31

Genes (65): ADI1, ADRB2, ALDH1A1, ANAPC15, ASPHD2, ASRGL1, B3GALT2, C1QA, CATSPER1, CCDC149, CD300LB, CD36, CEBPA, CERK, CMTM3, COMMD9, CPA3, CPVL, CRTAP, CST3, CST7, CTIF, CTNNBIP1, CYB561, CYB5R1, DNAJC1, ENG, FADS1, FAM20C, FCER1A, FOLR2, FUCA1, FZD1, GPN3, GSR, HOMER3, IL17RC, INAFM2, LAMTOR1, MARCO, MFSD2A, MMP14, MRPL33, NFIC, PHETA2, PID1, PRNP, PSMB7, RAB9A, RCAN1, RCN1, RTN1, SLAMF8, SLC35D2, SLC66A3, SMCO4, SPRED1, SRD5A3, STK32C, SUMF1, TAPBPL, TMEM86A, WDR45B, ZMAT5, ZNF799
Column: 13073_2018_558_MOESM2_ESM.xlsx-Table_S2-Unnamed_35

Genes (151): ACO1, ADAM28, ADAT2, ADGRE1, ADGRE2, AGO2, ANKRA2, ARID5B, ATG2B, ATP10A, BEND4, BLK, BRCA2, BTBD8, C2CD3, C3, C5orf63, CCDC170, CCDC191, CCNL1, CD274, CDCA7, CDK2, CELF1, CENPF, CEP164, CHD2, CHI3L2, CMPK2, COL9A2, CR2, CTC1, CTLA4, CUBN, CXorf65, DDX60, DENND2D, DMTF1, DNA2, DNAJB5, DTX1, EFHC1, EMP1, FANCD2, FLVCR1, FOSB, GCNA, GHRL, HERC5, HERC6, HIVEP1, HIVEP2, ICOS, IFI44, IFI44L, IFIT1, IFT80, IL1B, ITIH4, KAT2A, KIAA1958, KNTC1, LAMP3, MACROD2, MAK, MAP3K8, MASP2, MDN1, MED23, METAP1D, MLXIP, MS4A1, MTRF1, MX1, MYO19, NAB1, NBN, NFKB2, NFKBIA, NKD1, NKTR, NPIPB3, OAS2, OAS3, PGAP1, PHF8, PIGG, PIM2, PLAGL2, PLEKHG2, PNISR, PNPT1, POLG2, PPM1K, PPM1N, PPP1R3E, PRDM8, QSOX2, RBM25, RBM26, RBM33, RCCD1, RMI2, RSAD2, SAXO6, SETD5, SIGLEC1, SIGLEC10, SLFN5, SLX4IP, SPATS2L, TLR10, TMEM123, TMEM185B, TMEM252, TMEM63A, TMOD2, TNFAIP3, TNFAIP6, TNIP1, TP53BP1, TPK1, TRAF3IP2, TRAF5, TTC21A, TTC28, TTC39B, TUBB2A, TUBG2, TUG1, TUT4, UBE3B, UBR4, USP18, VAMP1, WDHD1, WDR35, XPNPEP3, ZC3H12A, ZCCHC2, ZFP62, ZMAT1, ZNF154, ZNF284, ZNF507, ZNF585A, ZNF608, ZNF615, ZNF711, ZNF714, ZNF81
Column: 13073_2018_558_MOESM2_ESM.xlsx-Table_S2-Unnamed_38

Genes (125): ABITRAM, ACP1, AHI1, ANAPC13, ARPC2, ARPC5, ATAD3A, ATAD3B, ATP11B, B3GNT5, BCKDK, C1QTNF6, C4orf33, C5, CAMKK1, CBS, CCDC127, CD226, CDK2AP1, CEACAM21, CEP43, CFAP126, CPTP, CST7, CYP27A1, DCTN5, DCUN1D1, DNMBP, DSE, EIF2D, EPHB4, EXTL2, FAM20C, FASTKD2, FCGR2B, FN3K, GEN1, GLMP, GPD2, GPN3, GPR35, GRAP2, GSDMB, GSN, HEATR3, ICAM4, IL12RB1, IL32, IQCN, ITLN1, JMJD8, KLC1, KSR1, LGALS9, LGALS9C, LIAT1, MCCC1, MCRIP2, METTL18, METTL26, MGAT3, MIB2, MILR1, MORN3, MTRF1L, NADK, NDUFA3, NLRP2, NOD2, NT5C3B, NTSR1, NUF2, ORMDL3, PAM, PAQR6, PIGQ, PLTP, PNKD, PNRC2, PPFIA4, PPIL3, PPOX, PRDX6, PROCA1, PTPRS, RAB11FIP3, RAB40C, RAC2, RBCK1, RMI2, RNASET2, RPL12, RPL3, SDHC, SERAC1, SIRAL2, SIRT3, SKI, SLC11A1, SLC22A5, SLC68A1, SMDT1, SMG5, SMG7, SNRNP25, SPPL3, ST7L, SULT1A1, TBKBP1, TDRD9, THBD, THBS3, TMTC4, UBE2E3, USP14, VIL1, VNN1, VPS28, WARS1, WDR24, WDR27, WHRN, YBEY, ZNF467, ZNF880
Column: 13073_2018_558_MOESM2_ESM.xlsx-Table_S4-Table_S4_List_of_disease-by-eQTL_interactions

Genes (241): ABHD16B, ACO2, ACTR1A, ADPRH, AGPAT2, APOBEC3G, APOBEC3H, ARFRP1, ARHGAP30, ARHGAP31, ARL3, ATF4, ATP9B, B4GALT7, BANK1, BAZ2B, BLTP1, C17orf67, CACNA1I, CARD9, CBX7, CCR6, CD2, CD226, CD244, CD28, CD40, CD48, CD58, CDK12, CEBPA, CEBPG, CEP192, CEP43, CEP76, CHST10, CLEC16A, CLMB, COASY, COIL, COX17, COX4I1, CPEB4, CRYZL1, CTDP1, CTLA4, CTSA, CTSZ, CUEDC2, CYTH1, DBN1, DCTN5, DDX41, DENND1B, DESI1, DGKE, DIPK1B, DNAH17, DNAJC5, DNLZ, DOK3, DONSON, DPH5, ECHDC1, EGFL7, ELMO2, ELOVL3, EMC8, ENTR1, ERBB2, EXTL2, F11R, F12, FAM193B, FBXL15, FBXL20, FYN, GART, GBF1, GHDC, GIN1, GLS, GMEB2, GPATCH1, GPSM1, GRK6, GSDMB, HELZ2, HIC2, HSD17B1, ICOS, IFNAR1, IFNAR2, IFNGR2, IKZF3, IL10RB, INPP5E, IRF1, IRF8, ITLN1, ITSN1, KIF3A, L3MBTL2, LCN10, LGALS3BP, LIME1, LITAF, LMAN2, LRP3, LY9, MACIR, MANBA, MAPK1, MED1, MEI1, MGAT3, MIEF1, MIEN1, MLX, MMP9, MXD3, NAGLU, NCOA5, NFATC1, NFKB1, NFKB2, NOG, NOTCH1, NSD1, ORMDL3, PALB2, PAM, PCIF1, PDGFB, PDLIM7, PEPD, PFDN2, PGAP3, PHF5A, PLCL1, PLK1, PLTP, PMM1, PMPCA, POGLUT1, POLR3H, POPDC2, PPA2, PPDPF, PPIL2, PPIP5K2, PRELID1, PRKCB, PRR7, PSD, PSMC3IP, PSMD3, PSMG2, PTGFRN, PTK6, PTPN2, PTPRC, PTPRK, RAB24, RAB5C, RAD50, RANGAP1, RETREG3, REV3L, RGS14, RMI2, RNASET2, RNF145, RNF146, RPL3, RPS19BP1, RSL1D1, RTTN, S1PR1, SCPEP1, SDF2L1, SEC16A, SEH1L, SFXN2, SLAMF1, SLAMF7, SLC22A4, SLC22A5, SLC2A4RG, SLC30A7, SLC35H1, SLC39A8, SLC68A1, SNAPC4, SNN, SNU13, SOCS1, SPIRE1, STARD3, STAT1, STAT3, STAT4, STAT5A, STAT5B, STMN3, SUFU, SYNGR1, TCAP, TEF, TET2, THEMIS, TIMMDC1, TIMP2, TMED9, TMEM39A, TMEM50B, TOB2, TPD52L2, TRAF3IP2, TRIM8, TSTD1, TUBB1, TUBG1, TXNDC11, UBE2L3, UBLCP1, UCKL1, USF1, USP36, XRCC6, YDJC, YPEL1, ZBTB46, ZC3H7A, ZC3H7B, ZGPAT, ZNF335, ZNF512B, ZNF831, ZSWIM1, ZSWIM3
Column: 13073_2018_558_MOESM2_ESM.xlsx-Table_S5-Table_S5_Colocalization_analyses_Posterior_Probabilities_for_each_Hypothesis

Paper: PMC6020373 (part 2 of 3)
